Paper: PMC7056658
Source: Rummagene, which extracts columns of genes from supplementary tables. Genes are given as human symbols even where the study used another organism, and not in the table's order.

Column: main.nxml--Gene
Caption: to those of hypoxanthine guanine phosphoribosyltransferase 1 (HPRT1). The RT-qPCR primers are listed in **Table 1**  RT-qPCR primer sequences and antibodies for immunofluorescence analysisCDH5KDRvWFPECAM1CD34HPRT1TBXTMMP1OCT-4COL4A1COL4A6CREB5FGFR3IGF2ITGA2ITGA8ITGA11ITGAVLAMB3LAMC2LAMC3NOS3PDGFBPGFPTENTLR4
Genes (24): CD34, PECAM1, KDR, PDGFB, PTEN, LAMB3, IGF2, CREB5, TBXT, ITGA8, ITGAV, PGF, NOS3, ITGA11, COL4A1, FGFR3, LAMC3, HPRT1, TLR4, COL4A6, LAMC2, ITGA2, CDH5, MMP1
